Paper: PMC9446738
Source: Rummagene, which extracts columns of genes from supplementary tables. Genes are given as human symbols even where the study used another organism, and not in the table's order.

Column: 13287_2022_Article_3144.nxml--Gene
Caption: conducted directly after digestion (n = 10 per conditions, 0.5–1 × 106 cells/reaction) and P**2**  Antibodies used in flow cytometryCD90CD73CD271CD44CD45CD34
Genes (35): IL6, THY1, MCAM, MT-CO2, SPARC, MMP3, CD44, ACAN, RPS5, CD34, ITGB1, YWHAZ, PTH1R, SDHA, ADIPOQ, ALCAM, SOX9, BGLAP, COL1A1, CCL2, PPARG, IL18, RPS19, HAS2, S100A8, COL2A1, PRG4, NT5E, CD55, TBP, RUNX2, MMP9, RPL13, HPRT1, S100A9

Column: 13287_2022_Article_3144.nxml--Target
Caption: conducted directly after digestion (n = 10 per conditions, 0.5–1 × 106 cells/reaction) and P**2**  Antibodies used in flow cytometryCD90CD73CD271CD44CD45CD34
Genes (6): NGFR, THY1, NT5E, CD44, PTPRC, CD34

Column: 13287_2022_3144_MOESM1_ESM.docx-1-Target
Caption: based on plastic adherence, are referred to as mesenchymal stromal cells (cSM-MSCs) (Additional file **1**)  Additional file 1. Supplementary figures and tables
Genes (5): CD34, NT5E, NGFR, THY1, CD44
